Paper: PMC3568942
Gene lists read by software from the paper's tables and supplementary files (Rummagene). Names were converted to human gene symbols, whatever the organism studied; row order is not kept.

Column: nihms328795.nxml--Unnamed_1
Caption: Supplementary Table ST1. The top differentially methylated sites for this comparison are shown in **Table 1**  The top 10 most significant CpG sites with differential methylation in PP versus NN skin. ID, Illumina CpG ID; BP GO Term, Gene Ontology Biological process; FDR p-value, false-discovery rate corrected p-value. β-values approximate percent DNA CpG methylationSymbolFOLR1MCF2LS100A9C10orf99S100A12KYNUEFNA3HSPB2IFI27CHMP7
Genes (10): CHMP7 EFNA3 FOLR1 GPR15LG HSPB2 IFI27 KYNU MCF2L S100A12 S100A9
